Source: Rummagene, which extracts columns of genes from supplementary tables. Genes are given as human symbols even where the study used another organism, and not in the table's order.

Genes (985): PRMT2IP CGGBP1 BCL6 LTAP1 AURKAIP1 TAF2 ZNF41 ZNF700 EIF4G3 SETD1A PTPN14 MAPKAPK5 ARL5A SYTL5 AKAP10 GPAT4 LRRC14 SMG5 ADAT1 WBP1 PRKX GNPAT LYPD1 CCDC71 UBE3B LRIG2 FEM1A ZNF180 CAB39L WIPF1 SPRY2 P4HTM CENPS-CORT TCF4 CCNI DHX34 ANAPC1 PLEKHO1 AGBL5 TTC9 RNF41 MID1 REV3L KLF4 RBPJ TMEM125 SPHK2 PTPN4 POLR3H ATP2B1 ZNF227 MAN2A2 ATP11B IL6ST PTEN BRD2 ST3GAL3 WIPI2 NSUN6 MAPK8IP1 POLR2I NDUFC1 DMXL1 INPP4B SPPL3 GMPPA ZNF461 SBF1 CMAS BTAF1 ZFP69 AGL UBP1 CWC22 GPATCH4 PLPPR2 SERP1 ETV6 ZNF32 NKAPD1 FUT8 PIKFYVE EXT1 FAM13A CEP15 PRMT2 BSCL2 KLF7 NAP1L4 ZNF74 SEMA6D JHY SRSF5 ZNF689 LUZP1 RNFT1 ETF1 TLK1 ZC3H7B ZFAND2A TMEM106C KIAA1191 ZNF429 RUSC1 ARHGAP24 SIRT2 SLC39A9 SCN5A TNFRSF1A WWP1 OSBPL2 AKR1A1 PARP3 UBE3C MYO18A EBAG9 HELZ UGDH FNDC3A RRAGB LRRIQ3 FNDC3B PIK3CA RHOBTB3 ZNF655 CDH11 BRD4 TASP1 RHBDD3 ZNF316 TRIM62 SLC39A11 DTX3 KDR B3GALT4 OSBPL11 APLP2 NUMB ANO6 HNRNPC TMEM116 CDKL2 PIK3R2 WDFY2 MON1B IL15 GPR153 TOR1AIP1 MRPL13 ZDHHC1 SLC38A6 THOC6 SLC41A1 KIF16B NUDCD1 SETD5 KATNB1 USP53 ZNF184 MAPDA KIDINS220 ZNF521 TSPAN12 PCNX3 PEX26 FAM135A RHOBTB1 TLE1 ZNF10 ABCA7 EEIG1 RC3H2 LYSET IPO8 RTEL1 PPP6R1 USP32 ABHD17A GFM2 ZNF548 DARS2 SFMBT1 CREBL2 TMTC3 CES2 CYP2R1 RPS6KC1 ZBTB17 MAP3K3 CDHR1 TMEM177 TRAK2 MTFR1 SAV1 PRKD3 SMUG1 PUS1 SULF1 R3HDM1 TCAIM SMIM15 C4orf33 RELL2 RHNO1 TXNRD1 DDHD2 SEC31A RNF146 PTPN13 THYN1 AHDC1 MARK3 MAP4K3 PITPNM1 PRRC2C ZNF790 PXYLP1 SLC7A8 BLTP3B HENMT1 MTSS1 AP1AR CLCN3 ZKSCAN5 TNFRSF14 NCOA7 CUL5 RNF8 ZNF76 KLHL2 SPATS2 E2F8 ZNF304 PIH1D1 ROCK1 CTNS JAKMIP1 MAST4 ATRX SENP5 SERF2 IER2 DHX9 HMGXB3 RABEP1 SPRY1 CLPTM1L COX14 CDKN2C AZIN1 MARCHF9 PRDM10 NINL TNRC6A EXTL3 RIC8A HYAL2 CDC42EP4 NUDT9 PRDM4 PEX12 ZNF33B CSNK1G2 LDAF1 CDC42BPA CDC14A ZDHHC5 PIK3C3 SGIP1 SSR1 PALM ZBED4 LRRC45 LMBR1L CNOT1 PPP1R37 LATS2 RAB31 FAM111A SUPT20H DEMA1 COA6 ZBTB38 RNF11 EHBP1 SUPT5H C17orf67 MMS22L CYB561A3 TFAM CPT1C OSR2 MUTYH MINDY3 C2CD5 PHF12 DENND5A SIM1 NEIL2 AGGF1 CDADC1 FKRP TMEM138 NDST1 UNC13B NBEAL1 SCLT1 DNAJC10 ZNF875 SETX KIF18A CCNC MARK2 IKBIP MOSPD2 RFX5 ACAA1 CSK SUCO YTHDF1 TTLL5 RTN2 ELF2 BAHCC1 RUNX1 SMAD5 DYRK2 MIGA2 CHRNB2 RAB17 NUAK1 IKZF5 PPP1R15A ATG4D AREL1 TULP4 FAM13C MRRF VRK3 CEP104 TMEM183A ZNF283 PTPA PHTF1 GNG4 JOSD2 CDK8 TBC1D20 ZNF266 ZNF200 CAPN10 KAT6B INTS3 NHLRC3 FYCO1 PCNX1 TMF1 NUDT2 PIAS2 KXD1 EIF4G2 C14orf93 SATB1 NIPBL DZIP1 FAM149A ANAPC15 RB1CC1 FLCN DCAF6 SLC35E2B ZNF383 UBL3 SLC2A3 PKN3 POT1 RWDD1 ZEB2 ANKRD52 METTL23 ASB7 DEDD ENTPD7 AKAP11 MBD4 CCNB1IP1 IMPDH1 CHST3 CUL1 UBE2E3 ALKBH8 GULP1 ERBIN ZMYM6 ZNF568 ORC4 ALS2 WRNIP1 GPSM3 ZNF829 PDCD10 ASXL2 ATG4A ELP5 GEMIN6 SLC66A1 TSC22D4 PLD3 LACC1 CXCL16 TAF7 SPECC1L HERPUD2 TBC1D17 FGD2 SH3BP5L ARHGAP33 TMEM94 PKDCC MYO9B PNPLA8 RHEB PRKAG2 JKAMP SLMAP PSKH1 XRCC6 EIF5 COL19A1 XPOT ITGB8 SMIM3 POLG ROR1 KITLG ZNF724 KCNH2 KIF1C TCF19 GGPS1 METTL13 MATN2 PSD3 SVIL UBOX5 ZNF134 ST3GAL6 NME7 LRRK1 RNF43 LPXN CREB3L1 ZNF841 BBIP1 ZFYVE9 USP8 TMEM198 BROX AIDA ACVR2B COA1 ETV1 YIPF4 ZNF736 AFF1 ZNF280D RPS15A HPS5 FBXW5 LIMA1 ELL2 UBE2D3 CUX1 ERCC3 OCIAD1 SNX13 FBXL15 ADK MYL6B ALDH1B1 PLOD3 IL17RE NCOA2 SLC45A4 CNOT10 CSGALNACT1 CTPS1 PPP4R3A ADCY7 EIF2S2 IST1 HSF1 RNF168 USP16 TSC1 TANK N4BP2 CEP290 GFOD2 C1RL PPP6R2 DEF8 ENTREP3 SAR1B ITPRIPL2 CCDC106 KBTBD2 TRIP11 HPS4 PSEN1 DCP2 WDR4 ZNF142 ARMC10 GOLIM4 PPP4R3B LIG1 HACL1 OXNAD1 EMC9 WNK1 IGBP1 NFE2L1 GRB2 USP9X ZNF420 ENTPD4 PTPRF ANKRA2 KLHL24 BEX3 HPS1 ARHGEF9 CLN3 MBD5 CHST2 AMBRA1 NEK4 OARD1 KCNAB2 MTSS2 HYCC2 MAF1 ZNF597 CENPK FBXO9 HBS1L LMTK2 PPM1F TCP11L1 VGLL3 OTUD4 TMEM150A GOLGA4 MEGF6 MREG ZNF714 SLC35A5 GTF2H1 PDE8A BCLAF1 BBS9 DNAJC2 AMOTL1 IBTK PARL EOLA1 DCAF13 SLC9B2 RPL26 SLC36A1 CASKIN2 NUP50 ZC3H11A FAM110D PREB STRBP TESK2 RNF34 FZD6 USP37 PIK3CD PHF7 PRRC2B CD2BP2 MMD ZDHHC6 EHBP1L1 SIDT2 BUD31 ZNF37A POC1B EGLN2 SCN9A MOSPD3 LAYN MINDY1 NR1H2 NUDT5 GLUL KATNBL1 MBOAT1 KCTD18 METTL4 EIF4G1 LZIC URI1 TCTN2 PDZD8 PI4KB BFAR NBPF15 AKAP8L SLC8B1 GMCL1 ZNF619 TRPS1 CCDC80 CEP63 LDB2 BDP1 C1S RSF1 KBTBD3 NUDT3 RFTN1 PLK4 BIVM PRR14 PHF21A PDGFA IGF1R SPOPL ICA1 NCDN AKAP9 OGG1 FANCI PALD1 FBN2 CDK16 AIRIM RUVBL2 TCEA1 COMMD7 PARP6 SLC52A2 FOXN3 SLC25A40 FHIP1B EFNB1 ZNF761 AVL9 USO1 MTIF2 FER SLC38A1 LIMK2 PLEKHG3 MAP3K20 DCP1B USF1 CEP89 APBB2 PPP1R16A STX7 ABCB9 SPRING1 MARCHF5 SLC30A5 MCRS1 PABIR2 IFRD2 KANK1 IPO7 TRIM41 TMEM230 POLQ SAT1 PCSK9 STC2 ABL1 ZNF664 GALNT11 RGMB STK11 WASF1 SNUPN PAM JPH2 STYX RPL9 ABLIM3 NR1D1 INTS13 ESCO1 ERCC6L2 DHTKD1 BCL2L1 CHPF2 ZDHHC9 SMG7 NIPA2 SLC39A8 EXO1 MPHOSPH9 UBAP1 NME1-NME2 DCAF12 SNRNP25 GAL3ST4 USP6NL MTHFD2L FAM222B STAMBP FAM53C ATP2C1 NIPAL3 THAP5 SCARB1 HERC4 RALB ZDHHC16 SLC46A3 RNF14 MYO10 ERG28 ATOSB HIRA PLEKHA1 RSPRY1 EVL CILK1 CDR2L DCAF11 RPTOR GSK3B PRRC2A IWS1 PEX2 ARHGEF12 SLC16A5 STK16 METTL25B CABIN1 KAT6A NAGA ICE2 RELN PCIF1 RGL1 RREB1 KMT2E ZNF592 HRAS CDC42BPB SMS KIF9 GRIK2 NOL3 TMEM65 ZNF611 CNOT7 EXOC5 CEP128 ARPC4 UBTF LDB1 TUBG2 STING1 SLC10A7 TYW3 NSMF MVP PLXNB2 RAB30 CLMP ROBO1 TRIP12 USP1 EYA3 LAMA4 GAS1 PLCL1 SEMA4D HTT GSTCD LINS1 SLAIN2 BRD3 VCF2 MATK DYRK1B RABGGTA ABAT CCNH DUSP16 CDH13 CEMIP2 SMURF2 SPRYD3 HDAC5 SLF2 SLC16A9 CHID1 TBC1D16 LRIG1 ZNF45 FURIN PTPN21 TNFRSF21 RAB3IP MYO19 STIM2 ANGEL2 SENP6 PIGV CLOCK TRAF7 NCOA3 SEC14L1 CCDC88A MSL2 CNIH2 MAVS LSM1 DNAJC4 SMAD7 RPA2 WDR13 SORBS2 STN1 SESN1 YARS1 SLC7A6 G2E3 TLE3 RHOQ FAM234A MTR NCAPD3 STAT6 RBCK1 EIPR1 AP4E1 SLC37A4 MORN4 CD63 CDC26 ZNF438 OPA1 PCBP4 SLC11A2 ADGRA3 SLC30A9 MAPKBP1 GFRA1 EI24 NR1H3 THTPA ZFAND4 FMNL2 JADE1 MORF4L2 SP3 CYP39A1 PROSER1 PSMA1 DIPK1A FAM131A CCAR2 SMAD6 ALG12 TENT2 ELP1 RUSC2 CDC27 RNF145 DDAH2 METTL9 FDPS SLC35C1 PLEKHA3 MAP3K11 SEC22C DCLRE1A ABCA3 TICAM1 CASD1 NCKAP5L RNF13 NABP2 ANKRD11 ANAPC13 TBC1D24 PDPR RBBP8 DAXX PGAP6 SLC75A1 CYB5A ZNF670 SLC35H1 AHI1 PCED1A MATCAP1 MEGF8 ATG2B NPAT GNL3L HYCC1 MICAL2 RPL17 RIPOR1 MGAT4B SLCO2B1 WRN NCOR1 MAPK6 TMEM243 KRIT1 RIF1 SLC29A1 LPAR2 MINK1 CCDC159 ZNF836 ZFYVE26 KLHL3 CFLAR PRELID1 RPL10 ZC3H7A PSMC5 BET1 C2CD3 JAG1 ITSN1 ALKBH5 FLAD1 SLX4 GRAMD2B SLC61A1 ZNF248 CPLANE2 M6PR FKTN LRRFIP2 DDAH1 FZD1 RPL31 TUSC3 SH3BP4 ELMOD3 GTF3C5 FAM204A JMJD1C FASTKD4 DOCK5 CTTN ZBTB39 GGA1 TMEM168 BTN2A2 ZNF124 RHOBTB2 ETFDH PLAGL1 KCTD1 SCAP AGO3 XPR1 TASOR2 RAD17 IGSF3 TFAP2A ZDHHC4 MEA1 PIDD1 LRRC39 TPCN1 DMTF1 KHK ZNF599 ARHGEF11
Column: media-1.xlsx-S2_uORF-connected_transcripts-gene_name_GENCODE_v39

Genes (1812): TCP11L1 NR2F2 YIF1A NCALD ZNF610 EXTL1 MRS2 SENP5 LSM10 METTL16 HDHD3 PSMC5 MAPK6 C8orf88 TBCCD1 PTPN21 IST1 BTN3A1 AGL SLC36A1 ZNF202 KLF13 LRRC27 PARL CLPTM1L POM121 PPP1R14B ZNF597 WASHC5 DACH1 GEMIN6 TTC9C SHLD2 SH3BP5L HSD17B2 ADK ZNF561 BTG1 MTR ARPC4 ZDHHC1 COA1 MREG ARID1A SF1 CYP2R1 C19orf44 SPPL3 SMPX CDC42EP4 PLAGL2 RGMB USP9X ANO6 ETF1 IPO7 DCP1B CEP128 ANK3 C2CD3 TLR3 FAAP24 TMTC4 TAOK3 PKIB ZBED3 ZBED8L RNF8 SCD5 MEIS2 EBAG9 LSM1 PKNOX2 FHIP1B NRP1 ZNF599 PLD3 BCAR3 NF2 KBTBD3 FRS2 ZC3H11A LIG1 DDAH2 CPEB4 URI1 ANKRD52 CNIH2 CREBL2 ERCC8 FAM174A YIPF1 DENND2B CYP39A1 HR WDR86 TBC1D17 SVIL RAD17 MAPDA MANEA SORBS2 FBXL3 ETV1 AMZ2 CABIN1 TOR1AIP1 CLCN3 WDR13 RPL26 FZD6 PLK4 NOL8 CDC26 SLC41A1 DNAJC22 PPP2R3A RAB30 PCBP4 B3GALT4 ZFYVE1 CASKIN2 GPATCH2 METTL22 PIK3C3 USB1 RTEL1 TAF4B AZIN1 PAM ZSCAN5A MTIF2 DORIP1 TCF19 CCDC88A MAF PDE1C ANKRD50 SLC46A3 R3HDM1 SEMA4D RTN4R GRAMD2B SH3KBP1 ZMAT3 ADAT1 THAP7 BRF1 AMOTL1 CANT1 ST6GALNAC3 ZNF316 HDAC9 MGLL DENND5A PCIF1 GJB3 OSBPL2 GPRASP3 ASB7 GFOD1 PDE4DIP ABCC5 TBXA2R XRCC6 ESCO1 TRAF7 CCDC80 HOXB6 ALS2 MARCHF8 ATG2B PKDCC LOXL1 POFUT3 GASK1B ATRAID BMP4 NUDT5 NOTCH2 TCAIM TYW5 COL19A1 PHF3 RNF41 MRPL13 TPCN1 ARL5A TASOR2 PXYLP1 IPO13 MTFR1 ZDHHC16 GPT2 LRRC45 MINDY1 EHBP1L1 BET1 DGCR8 MID1 MRRF ZNF248 GHDC ZNF75D FAM13A ZNF32 RABEP1 FUT8 GALNT18 ZC3H12A LRRC10 NME1-NME2 GULP1 C18orf54 FAM149A ZNF736 KLF7 SLC20A1 ATP2B4 TYW1 BACH1 IVNS1ABP C1RL SIRT2 SMIM29 SCARB1 SBF2 KCNAB2 WNT5A MPHOSPH9 BRD3 SLC10A7 HYAL1 RNF182 SLC38A1 FAM204A METTL6 IL15 ZNF329 SACK1G LPXN ELK4 ZNF585B RABGGTA LYRM1 ZNF74 TPST2 KCNMB4 SSTR1 PTP4A2 USP38 ADRB2 KRIT1 METTL25B ZNF394 HRH2 SLC39A11 PCGF3 ABCA3 CAPN10 RALB RNF6 ZBTB4 KCNMA1 SLC30A9 TRIM69 ZNF586 ZNF672 MFSD6 DZIP1 PRR15 PRSS12 TANK RPS6KC1 MAP3K21 RAB3IP GRIK2 SETD5 FIGNL1 C17orf107 LAYN RALBP1 PTPN4 C1orf105 SUPT5H BDP1 IMPDH1 FAM120AOS PIDD1 ANAPC1 GOLPH3 CD2BP2 ATXN1L GALNT11 PCNX3 TSC22D4 FGFR1OP2 TMEM138 FAM135A ETV5 GFOD2 CPED1 CTNS PHTF1 IL6ST RCAN1 SEPTIN9 SGK3 TRIM14 ZDHHC9 TTLL4 NKAPD1 ZSCAN32 P2RY1 CFAP221 ST3GAL6 KITLG NUDT9 MAP3K11 MYO10 RHOQ RNF145 AKR1A1 MTIF3 BTN2A2 HNRNPC RIPOR1 PRRC2C HMGXB3 TMEM250 ERAP2 ITGB8 PTGER4 RGL1 PRR11 RUSC2 NAGA NCOR1 TOMM40L TCF4 MYL6B FASTKD5 ZNF445 GTF3C5 SLC38A6 CIAO2A INSYN1 MAP4K3 STAMBP C14orf93 ECHDC1 LRRC8D PTP4A3 HAND2 TIMMDC1 NOL3 EMSY SEC31A NHLRC3 DHFR2 GPR63 KMT2E SAC3D1 DTNA AGPAT4 ERCC6L2 PDE3B GMPR2 HSF1 EMC9 GPSM2 USP32 TESK2 PANX1 ZDHHC21 MARK3 HIRA PSD3 GAS1 BTAF1 ZNF304 NCKAP5L MOB3B PCED1B STARD7 TPST1 TMEM45A TMEM140 NCOA3 ZNF611 DBNDD1 RASSF2 PPARD SPRYD3 CBX5 SMO PEX26 ICE2 KRT8 CSRNP3 KIF18A ALG12 SMUG1 SCHIP1 LYPD6 SNX33 MARK2 C1S TMEM183A AIDA PRKAG2 ZFYVE9 RAB11FIP2 POMGNT2 CDKN2B AXIN1 ZNF200 STN1 AZI2 CC2D2A ZNF283 CENPK SETX SNRPN BCL2L11 ABL1 FJX1 DSEL METTL4 CHSY1 FGD6 CYB561A3 EGLN2 BTD DHTKD1 B3GNT5 CARF DHX30 ZNF227 DDAH1 RARG CEP68 RBBP8 GMCL1 FAM167A CCDC106 SLC29A1 DBF4B AHDC1 AKAP8L ZNF829 SLC16A9 SNRNP25 KLF9 NACC2 ZC3H7B NCAPG2 SLC9D1 PPP1R16A XRCC2 CEP104 ZSWIM1 IKBKE KIF9 GANC KIF1C PHACTR2 DRAM2 PALS1 KBTBD11 PIK3R2 RRAGB LRRC2 SMAD7 LIMA1 STK11 HERC4 FLCN LUZP1 DCP2 POT1 METTL13 CUTA PHF19 JAG1 RPL31 RAP2A SMURF2 KIF3C ZNF518A KIF16B DOCK5 RNF26 NCOA7 ANAPC13 ANG GBA1 SLCO2B1 EXOC5 ZNF565 TMEM230 MOK RC3H2 TECPR1 PTPA MAPKBP1 ATG13 RPS15A RHBDD1 REST TMEM150A NUMB UBTF APLP2 UBP1 CEP290 DARS2 BLTP3B HYCC2 ZNF689 IL17RE GTF2H1 LCMT1 TMEM168 THAP2 ARHGEF12 ZSCAN30 ADCK2 PPP1R15A ARHGEF11 PHYKPL CHPF2 PSMA1 ZNF461 AP4E1 PUS1 PIKFYVE ZBED11 TTBK2 ENTPD7 DCLRE1B CDC42BPA AKAP9 PTTG1 ZNF652 CHD9 TENT2 PPTC7 PLXNB2 CNOT1 INPP4B LMBR1L DSE KATNB1 OSBPL11 FANCI MATK NXPE3 JMJD1C ZNF524 ZNF438 PELO SCLT1 EXTL2 WIPF1 RPL13 KLHL3 ROBO2 WRN SH3BP4 PRR5-ARHGAP8 RMI1 LATS2 SFXN3 IGBP1 ADORA2A CDC14A PTPN14 THRAP3 DENND2C EYA3 ZNF429 LDB2 DCAF11 ABLIM3 RIF1 KCNMB1 CDKN2C SLC25A51 PLEKHO1 CEP89 SNX19 KCTD18 MYEOV KLF4 GLT8D1 CDADC1 RHBDD3 ZNF496 PSEN1 KIF3B INPP5E CFLAR SLMAP NAP1L4 OLFM1 CAB39L PPP4R3A ATP10D SLC35E2B MMP15 RNF34 C17orf67 NBEAL1 EIF2S2 TBC1D5 BDH1 ST6GAL1 MBD5 AMBRA1 FZD5 ZFAND4 OTUD4 ICE1 FBXO9 SOCS4 GLUL CUL5 FAM110D GPRIN3 NBPF15 MZF1 GABRP CHST15 MTSS2 LEF1 AGGF1 ZNF568 RNF14 TNFRSF19 SCN9A ALAS1 MTRES1 VEPH1 CCNH FGD1 MINK1 ZNF124 NIPBL HPCAL1 MTUS2 PIGN ZNF142 CRLS1 ARHGAP24 RUNX1 RREB1 PCED1A TSPAN33 ZNF714 CWC22 TLE1 ST3GAL2 ETFDH GJA3 CHRM2 RHOBTB1 REPS1 GFRA1 ZDHHC5 NUDT4 MYO19 NR2F1 POGLUT2 FAM24B RPL9 PARP3 WNK1 ATG4A PALLD TAF7 ELP5 WWP1 NEK4 PDE8A PARP6 ZBTB39 DEF8 SIDT2 RPL34 NDST1 PLPPR2 SP3 CCP110 LMTK2 UBL3 SLX4 RAB17 PNMA1 GGPS1 SAV1 SPMIP4 KLHL2 CEP63 GNG4 C12orf57 RAB23 EEPD1 HOXA1 IWS1 FMNL2 AKT1S1 MORF4L2 ERMAP RFX5 TRAPPC2 GSTCD HIPK3 LIN28B PRR14 UBOX5 NEURL2 CACNB2 LYSMD1 FGF5 TBC1D16 SLC30A5 RTN4IP1 ZBTB16 LRRC8A SERP1 ARHGEF9 TCTN2 EFNB1 DHX34 ZNF501 SBF1 RAB9A LIMD1 SLC39A9 DNAJB2 PLAGL1 RNF144A CLMP LRRIQ3 USP8 MANSC1 SLC66A1 CREB3L1 ZBTB21 LGR4 CNOT10 ZDHHC7 MARCHF4 YTHDF1 MTSS1 CHST9 DAPK1 ACP6 SIPA1L3 CCDC90B KCTD1 PTPRF ZNF83 NEK8 RHOBTB3 LDAF1 FBXO40 CAMSAP2 PLCL1 TMEM208 DIPK1A JKAMP CREB3L4 FAN1 HENMT1 HRAS SLC37A4 HPS1 PLEKHA3 SLC39A7 E2F8 TTC9 ADAMTS4 TMEM51 TRIM56 RAB31 TNFRSF21 CDR2L SLC25A40 WDR20 SEC22C FBXL4 RIOK1 MAP3K3 BIRC2 ZNF621 UBE2E3 LURAP1L KLHL9 KLHL24 ZFTRAF1 SPATA2 COMMD5 C17orf100 FZD9 TOR1AIP2 CEMIP2 SQLE FBN2 LPAR2 DR1 PPP6R2 MAPK8IP1 EIF5 RUSC1 AJUBA PRR7 TULP4 TYW3 PHETA1 POC1B EOLA1 RB1CC1 SHB FBXL15 PCSK7 YARS1 MEA1 ZNF420 PLXNA2 CYB5A ZNF592 DUSP16 PSPC1 IRX3 KDR PRRC2B COA6 ALDH1B1 SLC8B1 VASH2 SNUPN GAL3ST4 ROBO1 SIRT5 N4BP2 MAST4 SLC25A44 KIAA1191 SLC39A8 SAT1 SLAIN2 UBN1 CENPS IBTK TFAP2A KHK NLGN4X MSL2 RTN2 MON1B SMIM15 DEMA1 SPRTN BCLAF1 LRATD2 BRD3OS SERF2 TBC1D20 ZNF740 EGR3 ZDHHC3 C2CD5 CXCL16 TXNRD1 HIPK1 SENP6 PKN3 SYTL2 RFTN1 ZDHHC8 ITPRIPL2 MED7 ZNF816 ST3GAL1 DIDO1 ZNF260 ANGEL2 CCDC85B TST THOC5 CCDC71 CSNK1G3 BECN1 SCAF4 HBS1L CTDSPL LIMK2 MYNN PTPRK PITX1 WIPF2 PHF7 CXXC4 RPL10 POLQ PTPRG ZNF345 SPECC1L RHOJ FGF1 ZBTB38 MEGF6 HOMER1 WDR4 GPSM3 POLR2I RAB12 ALCAM EMD RBSN THOC6 AGO3 PNPLA8 AREL1 SIM1 STAT6 AMMECR1L PPP1R37 PRKX XPOT FAM131A RBPJ PLEKHM3 SPATS2 BEX3 ANP32E TRIM38 CDH11 RNF13 PHC2 HMGN5 B4GALT4 PRMT2 PREB CHST2 UBAP1 SIPA1L1 DHX9 NCOA2 SLC37A1 SMG7 POLR3H ZNF37A SGSM3 MLLT3 ZDHHC4 INTS13 ASPHD2 NUDT2 GPR153 POLG JADE1 PITPNM1 KLHL36 PUS7L EIF4G3 ZNF391 SYTL5 FAM234A NHSL1 APBB2 LINS1 SMARCD3 SESN2 CCNB1IP1 SCMH1 SLC45A4 STYX CSK PPP4R3B CTBP2 SLC2A3 CNTRL PIP5K1A SLC25A26 SPSB4 PIK3R1 HSPBP1 NR1D2 MAP3K20 RUVBL2 ZNF17 TMEM177 IFT80 AP1AR BMPR2 BSCL2 PCDH10 SEMA6D CDC42SE1 CENPN TMEM39A SPOPL ROCK1 NUDCD1 PTPRA UBE3B ITCH GPR137 ANKH METTL9 UGDH BCS1L USP9Y FASTKD1 BIVM ZFHX3 TNFRSF14 POMK AVL9 GPATCH4 ERCC3 UQCC6 NIPA2 HYAL2 RELN CES2 NFE2L2 M6PR PIGM ZEB2 GOLGA4 OGG1 UBE3C PCDH7 PHOSPHO2 ZMYM6 ECSIT CCNC SLC16A5 MIEF1 SPOP WRNIP1 PRDM10 NR1D1 ENTPD4 MID1IP1 REV3L SH3BP2 RABL6 SMAD5 GNPAT ERBIN IKZF5 CACNA2D2 MARCHF9 PRDM4 TNFRSF1A MEGF9 CYB5D1 KBTBD6 DGLUCY ZDHHC14 POLD2 CILK1 MIGA2 FBXO5 CLOCK FNDC3A COMMD7 BPNT1 MBNL2 SLC35H1 RPA2 RAB22A TRMT1 PTEN USP21 PCSK9 ELMO2 NCAPD3 USP37 S1PR1 KIAA0040 MAPK4 TRAM1 MGAT1 UBE2D3 ANKRD13C ATP2B1 NUAK1 ATP5PF IKBIP PIK3CA RASA1 SPRING1 CCNI JPH2 ZNF146 SLC52A2 EPHA3 KCNA5 THTPA LZIC HIPK2 MARCHF5 TINF2 SCN5A BBS9 ZNF521 ISG20L2 FAM111A DCAF16 PIGF BCL2 WAPL CDK16 SOX4 LZTS3 WAC PLAG1 MBNL1 BMP5 NT5M HS3ST3B1 SGSM2 AHI1 TECRL ZFYVE26 GAS2 SLC75A1 METTL23 FARP2 SELENOF CDC42BPB MYO9A SPRY2 GPBP1L1 P4HTM FAM53C ANAPC15 RPTOR ELMOD3 CNOT7 SETD1A ZNF317 KCNH7 PIAS2 ZNF10 CGGBP1 HPS4 LYSET FZD3 WHAMM VWA7 NEIL2 S100A6 KRCC1 ALKBH5 FILIP1 RFFL ATP2C1 HERPUD2 KBTBD2 PLEKHA1 XPR1 DNAJC10 SMG5 VCF2 SSR1 ACBD5 VAC14 RNF11 TMEM100 BBX ZNF322 STK16 SUCO ADAMTS9 MARCHF3 PREPL STRBP NAB1 ZFAND2A NME7 ABAT CCDC159 LPGAT1 EPN2 SLC35E3 THUMPD3 TSC1 FBXO44 FNDC3B RNFT1 FEM1B DNAJC4 ZKSCAN4 ABCA7 TMEM94 ZNF649 ELOVL6 TUSC3 DYRK1B GPAT4 ZNF229 ERG28 SRD5A1 FGD2 CLASP1 FAM222B SLC33A2 HIC1 UBE2V1 DUS4L TMEM63A EVL TMEM243 PAFAH2 PHF6 MGAT4B ACVR2B FAT1 EDC3 ELP1 MAN2A2 AFF1 MACF1 IRS1 MAN1A2 KIAA0319L TRIM41 ATOSB SERPINB7 ZNF770 WDR5B NRARP BBIP1 INHBA SRSF5 DCLRE1A ABTB2 SH3RF2 THAP5 ZNF790 KCNH2 NFIB SUPT20H SLC35C1 TASP1 GPR19 MED1 MFAP3 MBOAT1 JOSD1 UCP2 ITSN1 NCDN GARRE1 HPS5 SOCS6 NUDT3 ARL6 TEN1 GOLM1 EXT1 PRMT2IP CTBP1 SLC7A8 TMEM129 BACE1 XRCC3 LAMA4 SMAD6 FBXO45 TMEM198 RHOB DAXX MTHFD2L MAPKAPK5 JAKMIP1 YIPF4 CTTN PDPR ZNF174 ELOC RABEPK IPO8 C4orf33 PRKD3 PCNX1 SULF1 CMAS G2E3 BUD31 PCGF5 QSER1 STING1 EIF4G1 CD63 RHEB TMEM64 KIRREL3 BCL9L EMC8 FANCB NABP2 ARMC10 CIB2 ALKBH8 ARHGAP5 PEX2 KAT6A ZNF180 GUCD1 DTX3 ICA1 MAP7D1 BMPR1A TRERF1 ORAI2 ERRFI1 ST6GALNAC4 AP5M1 USP16 GNL3L USO1 JOSD2 KCNJ8 NCK2 SLC45A3 TMEM79 TICAM1 PGAP6 FAM13C IRF3 PIK3CD MBTPS1 CLN8 ZNF266 RWDD1 TOGARAM1 OPA1 DCAF8 MVP ZNF148 MOSPD2 DCUN1D3 TCEA1 KATNBL1 SMIM3 USP1 SOCS1 WDR24 CLDN7 ZNF664 ADCY7 NDST2 ZNF41 C5orf22 RHOBTB2 STAMBPL1 ATRX IL20RB C11orf71 NFIL3 BMP2 ENTREP3 PRRC2A TRIM62 LHFPL2 GGA1 CDKL2 RELL2 PDGFA FURIN FEM1C ZNF548 PIGW SYNPO CYLD BAD OCIAD1 BRD2 RNF152 TAF2 LRRFIP2 ZNF860 RHNO1 BRD4 TNRC6A NACC1 SGMS1 ZNF33B HOXA3 LDB1 RPS6KL1 PLOD3 BCL2L1 MFHAS1 UNC13B SMS RNF43 ERVMER34-1 MOSPD3 OSR2 ZBTB37 EI24 SNRK DBP DLC1 GSK3B KAT6B NTNG1 ZNF35 NFE2L1 LARGE1 SLC10A3 ZNF670 VRTN RPL17 ZNF76 CHID1 MTUS1 DCAF13 GOLIM4 C10orf71 GNAZ ETV6 DMTF1 SLC68A1 KIDINS220 STX7 RNF168 AMPD3 CLN3 PSD4 NBPF1 MAF1 TMEM125 PPM1H RXRG PLEKHG3 TRAK2 LYPD1 WIPI2 LHFPL6 NIPAL3 IMP3 PCNX4 VRK3 ZBED5 DXO IFRD2 SNX13 MYO18A DCAF6 CSNK1G2 C11orf24 SLC30A4 ZKSCAN5 ENOX2 SLC20A2 RNF130 ZNF761 FYCO1 SLCO5A1 MAVS CEP78 NDUFC1 DEDD DPH2 SBK1 NPAT PDCD10 STX17 FLAD1 LRRK1 BCL6 ZNF543 SUCLA2 MIPOL1 RITA1 SLC16A14 ZFP69 NLGN3 RSPH3 TMEM65 TUBG2 ZBTB17 RIC8A ANKRA2 PROSER1 FANCC DYRK2 ANKRD11 ABCB9 THYN1 ENTPD5 EIF2D SLC9B2 DCAF12 OARD1 SPAST ZNF184 ANKRD12 BMI1 AKAP10 CALCRL CDK4 TMEM106C COX14 ATG4D SNX11 MUTYH CCAR2 EXTL3 TMF1 CNOT6 PALD1 IGDCC3 CEP15 SLC38A7 FBXO46 FGF7 GPR39 GPER1 TWNK SRCAP WASF1 ZNF875 SLC61A1 CDC27 LYSMD3 FOXN3 FIBIN ZC3H7A EOLA2 ARHGAP33 PSKH1 ELF2 PTPN13 TRIP12 CPLANE2 BFAR ZNF639 MATN2 NINL PI4KB AURKAIP1 RBCK1 NR1H2 A4GALT PHF21A WDFY2 EHBP1 RSF1 ZNF891 UBE3A DNAJC2 DNAJC19 HYCC1 SOX12 ZNF841 ROR1 ZDHHC6 NETO2 TRIL PDGFC RNF138 NR3C1 MICAL2 CDH13 GRB2 GUCY1A1 TIGD2 ZBTB14 TMTC3 USP53 FBRS PPP1R3B HS3ST3A1 E2F1 GCNT1 MMD EIF4G2 TET1 DEXI CNNM2 FASTKD4 MBD4 RALGDS GATA2 ADAT3 FAABTP ORC4 SLF2 HELZ AKAP11 ABHD2 GBA2 CDK8 ZBED8 STC2 FOXO3 CUL1 FKTN SAR1B PAFAH1B1 KANK1 PPP1R15B FOXN2 ASXL2 SPHK2 FZD1 LRIG1 ACOT8 SGIP1 BROX CDC42SE2 IGF1R MRPS21 TRIM27 NSMF UVRAG BCL11A TLK1 PABIR2 BAHCC1 SPEN FBXW5 SLC11A2 MYOCD CPT1C LRRC39 DUSP18 FKRP CTPS1 GJC1 PDIK1L TSPAN12 FLRT2 CLCC1 NSUN6 TLNRD1 SCAP MIS12 TFAM ZKSCAN2 ZNF383 PPM1F CPSF2 TLE3 DNASE1L1 ARSJ ZNF614 SESN1 EXO1 TMEM185B TMEM60 RAI1 TTLL5 SLC35A5 PDZD8 SHTN1 FEM1A HMSD NR2F6 RSPRY1 CASD1 FGFBP3 TRUB1 TMEM126B GMPPA STIM2 SPRY1 TATDN2 MORN4 LACC1 TMEM116 OXNAD1 MMS22L MINDY3 RBM7 USF1 SEC14L1 RAF1 SH2B3 FOXO4 ANGPT2 CUX1 TRMT2B SOCS2 ATXN1 HTT WDR89 TRIP11 SP4 NOD1 HDAC5 JHY IGSF8 ERLIN1 PSMG3 NKX2-5 NUP50 FER SHOC2 ZBED4 PEAK1 CENPO ARMCX5 ANKEF1 ELL2 TRAFD1 RAB11FIP3 LTAP1 KIAA1958 ZNF668 ACAA1 EOGT UBL7 CHRNB2 HACL1 WBP1 SATB1 INTS3 MEGF8 TYK2 AIRIM IGFBP4 BPGM RNF146 SFMBT1 AGBL5 TMEM184C IL24 PRELID1 MCRS1 NEK6 LRIG2 ABHD13 COX16 MTERF1 PLD5 RPP25L DDHD2 MATCAP1 ITGB1BP1 SLC7A6 EIPR1 EEIG1 ABHD17A CYYR1 PIH1D1 USP6NL ZNRF2 ARL4C CLMB GFM2 ST3GAL3 B4GALT3 DICER1 ZNF45 BBS12 LRRC14 PEX12 ATP11B PPP6R1 ZNF518B ADGRA3 NR1H3 DYNLL1 ZNF619 ZHX1 ZNF836 ZFP62 VGLL3 LRP11 PIGV NETO1 CLCN4 COPS5 CD36 PPM1A SERTAD1 CSGALNACT1 PHF12 RANGAP1 TBL1X ZNF134 IGSF3 CHST3 BDNF MTF1 MYO9B FDPS STON2 RBFOX2 RARB SEMA3A CDHR1 PALM KXD1 STK40 IER2 NET1 KCNK5 DMXL1 TRPS1
Column: media-1.xlsx-S4_uORF_conservation_scores-Unnamed_1

Paper: PMC10983949 (part 1 of 2)
